Paper: PMC12420390
Gene lists read by software from the paper's tables and supplementary files (Rummagene). Names were converted to human gene symbols, whatever the organism studied; row order is not kept.

Column: 41559_2025_2780_MOESM5_ESM.txt--gene
Genes (209): ADAMTS19, ADAMTS3, ADD3, ADGRA2, ADGRL3, AFF3, AKAP12, ALCAM, ALDH1A2, AMOTL2, APBB2, APCDD1, APOE, AQR, ARHGAP10, ARHGAP20, ARHGAP28, ARHGAP29, ATP2B1, ATRNL1, BNC2, BTG2, CALCRL, CCN1, CD44, CD47, CD81, CDH6, CDK14, CDON, CELF2, CHMP2B, CITED1, CLIP1, CLSTN3, CLU, COL12A1, COL16A1, COL1A1, COL1A2, COL21A1, COL23A1, COL24A1, COL26A1, COL3A1, COL5A1, COL5A2, COL6A1, COL6A2, COL6A3, COLEC12, CRABP1, CREB5, CXCL12, DCN, DIPK2A, DISP1, DKK2, DLK1, DNAH5, DPT, DPYSL3, DSE, DSEL, DUSP1, EFEMP2, EFNB2, EGR1, EMP1, EMX2, ERC2, EVA1B, FAT4, FBLN1, FBLN2, FBN2, FGF19, FILIP1L, FLNC, FN1, FOS, FOSB, FST, GADD45B, GNAI1, GNB4, GPC3, GREM1, GUCY1A2, HMGA2, HMGCR, IER2, IGFBP4, INSIG1, IRS1, IRX5, ITM2A, JUN, JUNB, JUND, KIAA1217, KLF6, KRT19, LAMA2, LAMA4, LAMB1, LGALS1, LHFPL6, LOX, LRRC17, LTBP1, LUM, MARCKS, MEIS2, MEST, MME, MSMO1, NCAM1, NCOA7, NEBL, NEDD9, NES, NFIB, NPAS3, NPR3, NR4A1, NRP1, OLFML3, OSR1, PCDH10, PCDH9, PDE3A, PDE4D, PEG10, PEG3, PFN2, PHLDB2, PKDCC, PLPP3, PLXDC2, POSTN, PRDM2, PRRX1, PTPRD, PTX3, RAB11FIP2, RARB, RARRES2, RBMS3, RBP1, RDH10, RGL1, RHOB, RNASE4, RND3, RRBP1, RSPO3, RUNX1T1, SEMA5A, SFRP1, SHOX, SHOX2, SIK1, SIPA1L1, SLC8A1, SLIT2, SMARCA2, SNAI2, SOCS3, SPARC, SPATS2L, SQLE, SSPN, STC1, STMN4, STRA6, SVEP1, SVIL, TAC3, TAGLN, TBX18, TBX2, TBX3, TCF12, TENM1, TENT5A, TFPI, TIMP1, TMEFF2, TMEM26, TMEM65, TMSB4X, TNFAIP6, TOPORS, TPM1, TPM4, TRIO, TSHZ1, TSHZ2, TSPAN5, TWIST1, VGLL3, VIM, WWC2, ZEB2, ZFHX3, ZFHX4, ZFP36L1, ZNF385D

Column: 41559_2025_2780_MOESM7_ESM.txt--gene
Genes (72): ADD3, AKAP12, APBB2, APCDD1, ATRNL1, BNC2, CD44, CDK14, CDON, CHMP2B, COL23A1, COL3A1, COL5A2, CREB5, DCN, DKK2, DNAH5, EMX2, FAT4, FBLN1, FBN2, FILIP1L, FOS, FST, HMGA2, IRS1, IRX5, JUN, LTBP1, LUM, MARCKS, MEIS2, MEST, NEBL, NEDD9, NFIB, NPAS3, OSR1, PDE4D, PEG10, PFN2, PHLDB2, PKDCC, PLPP3, PLXDC2, POSTN, PRRX1, RAB11FIP2, RARB, RGL1, RND3, SEMA5A, SFRP1, SHOX, SHOX2, SLC8A1, SLIT2, SVEP1, SVIL, TBX18, TBX2, TBX3, TMEM26, TMSB4X, TNFAIP6, TPM1, TRIO, TSHZ1, TSHZ2, TWIST1, VGLL3, ZFP36L1

Column: 41559_2025_2780_MOESM13_ESM.txt--gene
Genes (215): ADAM22, ADAMTSL1, ADD3, ADGRA2, ADGRL2, AKAP12, ANGPT1, ANK3, APCDD1, ARHGAP10, ARHGAP20, ARL4C, ATP2B1, AXIN2, BAZ1A, BCL11B, BDNF, BNC2, BTG2, C1QTNF7, CACNA1A, CADPS2, CCDC3, CCND1, CD44, CD63, CD9, CDH6, CELF2, CFL2, CHMP2B, CITED1, CLEC11A, COL14A1, COL1A1, COL1A2, COL23A1, COL24A1, COL3A1, COL4A1, COL5A1, COL5A2, COL6A1, COL6A2, COL6A3, COL6A6, COX4I2, CRABP2, CRACD, CXCL14, DCN, DKK2, DUSP1, EDNRA, EFNB2, EGR1, EHD2, EMILIN3, EMP1, EMX2, EPB41L2, EPB41L3, EPHA3, ERC2, ERG, ETS1, EVA1B, FAP, FAT1, FBLN1, FBN1, FGF19, FLNC, FMNL2, FN1, FOS, FOSB, FOXP1, FREM1, FST, GABRB2, GAP43, GHR, GNG2, GPC5, GPC6, GREM1, GSN, HAS2, HES1, HMGA2, HMGCR, HMGN3, HOXC4, HOXC6, IER2, IER3, IGFBP4, INSIG1, IRS1, IRS2, IRX1, IRX2, IRX3, IRX5, ITGBL1, JUNB, KCNE4, KCNIP4, KRT19, LAMA1, LAMA2, LAMB1, LCORL, LEF1, LGALS3, LIMCH1, LIX1, LOX, LRRC17, LRRC4C, LSAMP, LTBP1, LUM, MBNL3, MEIS2, MEST, MFAP2, MME, MMP11, MYO1B, NAV2, NBL1, NCAM1, NCOA7, NEBL, NES, NID2, NKAIN3, NKD1, NNAT, NPNT, NR4A1, NRP1, OLFML3, OSR1, PAQR8, PCDH10, PCDH9, PDE3A, PDE4D, PEG3, PHLDA1, PIK3R1, PKDCC, PRDM2, PRICKLE1, PROX1, RAB11FIP2, RAB27B, RAPGEF5, RGL1, RGS17, RNASE4, RRBP1, RUNX1T1, SAMD5, SEMA5A, SEMA6D, SEPTIN11, SFRP1, SHOX2, SIK1, SLITRK6, SMAD1, SMARCA2, SNCAIP, SOCS3, SPRED1, SQLE, ST6GALNAC3, STRA6, SULF1, TAC3, TAGLN, TBX1, TBX15, TBX18, TBX2, TBX3, TCF12, TCF4, TEAD1, TEX15, TFPI, TIMP1, TLN2, TMEFF2, TMEM132C, TMTC2, TNC, TNFAIP6, TNFRSF19, TOPORS, TRIL, TSHZ1, TSHZ2, TWIST1, TWIST2, VCAN, VIM, ZEB2, ZFHX3, ZFHX4, ZNF385D
